Source: Rummagene, which extracts columns of genes from supplementary tables. Genes are given as human symbols even where the study used another organism, and not in the table's order.

Genes (8): ATP5PF, F10, F2, F3, F5, F7, F8, F9
Column: 41598_2024_Article_70663.nxml-Table_4-Function

Paper: PMC11362498
